Paper: PMC2233677
Source: Rummagene, which extracts columns of genes from supplementary tables. Genes are given as human symbols even where the study used another organism, and not in the table's order.

Column: pgen.0040026.st003.xls-Sheet1-Table_S3_Quantitative_real-time_RT-PCR_assays_for_51_transcripts_representing_highly_significant_differences_between_NOA_subclassses
Caption: information on the primer sequences used and/or the assay system selected are summarized in **Table S3**  Quantitative Real-time RT-PCR Assays for 51 Transcripts Representing Highly Significant Differences between NOA Subclasses(30 KB XLS)  Click here for additional data file
Genes (40): VCY, RHOXF1, RAD54L, DMRTB1, SYCP3, MAGEA2, HORMAD1, EGR4, H2BC1, H2AC1, ACAT2, FGFR3, DAZL, MND1, ART3, CDCA5, PAGE5, SPATA22, BUB1, TEX14, TSPY1, CDCA2, XAGE5, FMR1NB, TSPY2, DMRTC2, CDT1, TESMIN, CTAG1B, DDX4, RBMXL2, PIK3R3, INHBB, SPAG5, TKTL1, PAGE1, STAG3, VCX, DDX43, XAGE3

Column: pgen.0040026.st001.xls-Sheet1-Table_S1_149_transcripts_representing_statistically_significant_P_0_05_differences_in_testicular_expression_between_three_NOA_subclasses
Caption: Tukey's post hoc test in testicular expression between the NOA subclasses, as summarized in **Table S1**  149 Transcripts Representing Statistically Significant (p < 0.05) Differences in Testicular Expression between Three NOA Subclasses(68 KB XLS)  Click here for additional data file
Genes (131): PLEK2, RAD54L, MAGEA9, MAP3K15, XAGE5, UNG, DMRTB1, ATP8A2, RAD9B, PAGE5, GGTLC1, TPTE2, OVOL1, ZCWPW1, CYB561A3, TOP2A, SFRP1, FGFR3, H2AC1, TEX14, H2BC1, SYCP3, RIBC2, TNNT1, STMN1, FKBP6, TTC29, DDX4, BRCA1, ZNF541, TPTE, PASD1, IGFBP5, INHBB, VSX1, SPATA22, BUB1, SLC25A31, RSPO3, SPATA4, ANKRD7, HSD3B1, CALB2, COXFA4L3, SLC16A9, GAGE4, EGR4, NKX6-2, SPAG5, PBX4, DMRTC2, MAGEA2, CCNB2, SSX3, RACGAP1, SLC40A1, BIRC5, SRSF12, VCX, PAGE1, CKS2, PIK3R3, RHOXF1, RBMXL2, CDC45, MT1E, RECQL4, MSMO1, DMRT1, MAGEA4, MAGEC2, TSPY1, DYNLRB2, H2AC18, TRIM36, PIWIL4, FBXO15, UHRF1, PPP1R2C, MND1, STAG3, TACC3, SPANXA1, CDCA5, CSAG2, MYCBP, AK5, CFAP53, MT1G, IL23A, DUSP5, CTAG1B, FANCA, IL13RA2, CSGALNACT1, TKTL1, VCY, MTFR2, CHST7, VCX2, DYDC1, SPINK2, DDX43, SPINT2, XAGE3, OIP5, TPD52L1, TYMS, TSPY2, H2AC16, HSD3B2, EID3, HORMAD1, DAZL, BTNL2, AREG, VCX3A, TESMIN, ART3, ACAT2, SPA17, EZH2, CDT1, GLRX, GRK5, PAPSS2, CDCA2, TEX101, FMR1NB, CCNB3, SPRR2F
